Paper: PMC11780474
Gene lists read by software from the paper's tables and supplementary files (Rummagene). Names were converted to human gene symbols, whatever the organism studied; row order is not kept.

Column: jamanetwopen-e2457079-s001.pdf-0-Gene
Genes (6): PTCH1, POU6F2, NELFE, BMAL1, PPP2R2B, ELAVL2
